Paper: PMC10197465
Source: Rummagene, which extracts columns of genes from supplementary tables. Genes are given as human symbols even where the study used another organism, and not in the table's order.

Column: 12935_2023_2892_MOESM1_ESM.xlsx-Sheet1-Table_S1_Summary_of_Polyamine_Meatabolism_PAM_related_genes
Caption: 59 PAM-related genes were obtained from REACTOME_METABOLISM_OF_POLYAMINES in the GSEA MsigDB database (Additional file **1**)  Additional file 1: Table S1. Summary of Polyamine Meatabolismrelated genes. Table S2. Samples clustering in CRC RNA-seq meta cohorts. Table S3. List of 10 major signaling pathway genes associated with cancer. Table S4. ssGSEA results for immune cells of meta cohort. Table S5. Differental PAM related genes for PAMcluster. Table S6. The gene of construction PAMscore. Table S7. Samples clustering in CRC RNA-seq meta cohorts. Table S8. The gene of construction PAMscore. PAMscore subgroup analysis by constructing a PAM scoring model. Table S9. Drug susceptibility results corresponding to PAMscore model genes. Table S10. Importance results of random forest screening. Table S11. Communication of immune cell based on PAMSscore model genes
Genes (59): AGMAT AMD1 AZIN1 AZIN2 NQO1 OAZ1 OAZ2 OAZ3 ODC1 PAOX PSMA1 PSMA2 PSMA3 PSMA4 PSMA5 PSMA6 PSMA7 PSMA8 PSMB1 PSMB10 PSMB11 PSMB2 PSMB3 PSMB4 PSMB5 PSMB6 PSMB7 PSMB8 PSMB9 PSMC1 PSMC2 PSMC3 PSMC4 PSMC5 PSMC6 PSMD1 PSMD10 PSMD11 PSMD12 PSMD13 PSMD14 PSMD2 PSMD3 PSMD4 PSMD5 PSMD6 PSMD7 PSMD8 PSMD9 PSME1 PSME2 PSME3 PSME4 PSMF1 SAT1 SEM1 SMOX SMS SRM

Column: 12935_2023_2892_MOESM1_ESM.xlsx-Sheet3-Unnamed_1
Genes (9): CDKN2A DCHS1 EGFR KEAP1 MDM2 MYC PTEN TGFBR1 WIF1

Column: 12935_2023_2892_MOESM1_ESM.xlsx-Sheet3-Unnamed_2
Genes (10): CDKN2B CNTN6 CUL3 DCHS2 ERBB2 INPP4B MDM4 MYCN SFRP1 TGFBR2

Column: 12935_2023_2892_MOESM1_ESM.xlsx-Sheet3-Unnamed_3
Genes (10): ACVR2A CDKN2C ERBB3 FAT1 JAG2 MAX NFE2L2 PIK3CA SFRP2 TP53

Column: 12935_2023_2892_MOESM1_ESM.xlsx-Sheet3-Unnamed_4
Genes (9): ACVR1B ARRDC1 ATM CDKN1A ERBB4 FAT2 FRZB MGA PIK3CB

Column: 12935_2023_2892_MOESM1_ESM.xlsx-Sheet3-Unnamed_5
Genes (9): CDKN1B CHEK2 FAT3 FBXW7 MET MXI1 PIK3R2 SFRP4 SMAD2

Column: 12935_2023_2892_MOESM1_ESM.xlsx-Sheet3-Unnamed_6
Genes (9): CCNE1 CUL1 FAT4 MNT PDGFRA PIK3R1 RPS6KA3 SFRP5 SMAD3

Column: 12935_2023_2892_MOESM1_ESM.xlsx-Sheet3-Unnamed_7
Genes (8): FGFR1 MLX NOTCH1 PIK3R3 RB1 RNF43 SMAD4 TAOK1

Column: 12935_2023_2892_MOESM1_ESM.xlsx-Sheet3-Unnamed_8
Genes (6): AKT1 CCND1 FGFR2 NOTCH2 TAOK2 ZNRF3

Column: 12935_2023_2892_MOESM1_ESM.xlsx-Sheet3-Unnamed_9
Genes (6): AKT2 CCND2 FGFR3 LRP5 NOTCH3 TAOK3

Column: 12935_2023_2892_MOESM1_ESM.xlsx-Sheet3-Unnamed_10
Genes (6): AKT3 CCND3 FGFR4 LRP6 NF2 NOTCH4

Column: 12935_2023_2892_MOESM1_ESM.xlsx-Sheet3-Unnamed_11
Genes (6): CDK2 DKK1 DNER KIT PPP2R1A SAV1

Column: 12935_2023_2892_MOESM1_ESM.xlsx-Sheet3-Unnamed_12
Genes (6): CDK4 DKK2 IGF1R PSEN2 STK11 STK3

Column: 12935_2023_2892_MOESM1_ESM.xlsx-Sheet3-Unnamed_13
Genes (6): CDK6 DKK3 MAML3 RET STK4 TSC1

Column: 12935_2023_2892_MOESM1_ESM.xlsx-Sheet3-Unnamed_14
Genes (6): DKK4 E2F1 KAT2B ROS1 TSC2 WWC1

Column: 12935_2023_2892_MOESM1_ESM.xlsx-Sheet3-Unnamed_15
Genes (6): ALK AXIN1 CREBBP E2F3 LATS1 RHEB

Column: 12935_2023_2892_MOESM1_ESM.xlsx-Sheet3-Unnamed_16
Genes (5): AXIN2 EP300 FLT3 LATS2 RICTOR

Column: 12935_2023_2892_MOESM1_ESM.xlsx-Sheet3-Unnamed_17
Genes (5): AMER1 MOB1A MTOR NCOR1 NTRK1

Column: 12935_2023_2892_MOESM1_ESM.xlsx-Sheet3-Unnamed_18
Genes (5): CTNNB1 MOB1B NCOR2 NTRK2 RPTOR

Column: 12935_2023_2892_MOESM1_ESM.xlsx-Sheet6-Table_S6_The_gene_of_construction_PAMscore; 12935_2023_2892_MOESM1_ESM.xlsx-Sheet9-Table_S9_Drug_susceptibility_results_corresponding_to_PAMscore_model_genes
Genes (327): ABCC4 ACAT2 ACOT7 ACSL5 ACTR1B ADM5 AGMAT AGPAT5 AIFM1 AIP ALG14 AMD1 AP2M1 APOL6 ARL15 ARPP19 ATG3 ATP6V1D ATP6V1H AUNIP AURKA AURKB AVL9 B3GAT3 BOK BORA BRCA1 BRD10 BRI3BP BUB1B BZW2 C18orf21 C1QBP C4orf46 CAMSAP2 CAPN15 CARF CASP3 CCDC107 CCDC125 CCDC25 CCDC34 CCDC50 CCNA2 CCNB1 CCNL1 CCT2 CD276 CDC20 CDC25C CDC42SE2 CDKN3 CENPH CENPK CENPM CENPN CENPU CENPW CEP78 CFAP263 CFTR CHAC2 CHCHD4 CHEK1 CHEK2 CKS2 CLHC1 CLK1 CNOT10 COA7 COPS4 COQ3 COX11 COX16 COX17 COX18 CSTF3 CTXN1 DBF4 DBN1 DCLRE1B DDIAS DDX20 DEPDC1 DEPDC1B DHFR DIMT1 DLG3 DLGAP5 E2F8 EARS2 EFCAB11 EFS EHD1 ELOVL6 ELOVL7 ELP6 EPOR ERCC6L ERI1 ESCO2 EXO1 EXOG EZH2 FAM3C FARS2 FBL FBXO4 FHL3 FLII FNDC3B FUT4 GAR1 GEMIN4 GEMIN5 GFM2 GGH GINS1 GLA GLS GMNN GNPNAT1 GPATCH3 GPR160 GPRIN3 GPSM2 GRSF1 GSKIP GSTCD HAT1 HAUS1 HELLS HERPUD2 HES4 HMBS HMMR IER5L IL11RA ING2 INTS12 JAGN1 KANK2 KBTBD8 KCTD18 KGD4 KIDINS220 KIF11 KIF15 KIF9 KIFC3 KLC1 KLHL24 KPNA2 LIMS2 LIN54 LMNA LMNB1 LRR1 LRRFIP2 LSM3 LSM6 LYAR MAD2L1 MAK16 MAPK12 MCAT MCCC2 MCM5 MCM6 MEF2D METRN MIS18A MKI67 MND1 MOSPD1 MRPL27 MRPS23 MRPS35 MRS2 MT2A MTCH2 MTFR2 MTR MUC12 MYO9A NAB2 NAE1 NASP NAT14 NATD1 NCAPG NCAPG2 NCAPH NDC1 NDUFAB1 NINJ1 NOPCHAP1 NPM1 NR1D2 NSMCE4A NUBP1 NUDCD2 NUP160 NUP37 ORC5 OXSM PAICS PALM PANK1 PARPBP PBK PBXIP1 PCGF2 PCMTD1 PDE12 PDSS1 PIGW PIK3CA PLCB4 PLK1 PLK3 PLK4 PLOD1 PODN POLD3 POLE2 POP1 POP5 PPA2 PPP1R8 PRELP PRIM1 PRKAR2A PRLR PSMA5 PSMB10 PSMB8 PSMD6 PSME1 PTPMT1 PTRH2 RAB3GAP1 RACGAP1 RB1CC1 RER1 RFC5 RGS19 RING1 RMI1 RNF138 RNH1 RRM2 RTN4IP1 RUFY3 SAMM50 SCN1B SEMA4B SENP7 SERINC5 SERTAD1 SHQ1 SIN3B SKA2 SKA3 SKP2 SLC25A17 SLC25A33 SLC25A36 SLC35D1 SLC35G1 SLC38A6 SLC5A3 SLIT3 SNAPC1 SNED1 SNRNP25 SNRPA SNRPD3 SOCS5 SOS2 SPAG1 SPAG5 SPAG7 SPC25 SPHK1 STIL STXBP6 SUV39H2 SYT8 TEX2 TFB1M THUMPD3 TIGD2 TIMM50 TK1 TPMT TRIM2 TRIP13 TRMT10C TSC22D2 TSPAN12 TTC14 TTI2 TUBA1C UBE2D2 UBE2L6 UBE2N UCK1 UTP15 UTP18 VAMP4 VKORC1 VRK1 VWA1 WAC YEATS4 YIPF3 YPEL3 ZBTB4 ZDHHC17 ZNF117 ZNF160 ZNF180 ZNF248 ZNF736 ZNHIT3 ZWINT

Column: 12935_2023_2892_MOESM1_ESM.xlsx-Sheet10-Table_S10_Importance_results_of_random_forest_screening
Genes (128): ACAT2 ACOT7 AGMAT AIP AP2M1 APOL6 ATP6V1H AURKA BRCA1 BRI3BP BZW2 C4orf46 CAMSAP2 CARF CASP3 CCDC50 CCNA2 CCNB1 CDC20 CDC25C CENPH CENPM CENPU CKS2 CLK1 COA7 COX11 COX17 DBF4 DBN1 DEPDC1B DHFR DIMT1 DLGAP5 EFCAB11 EFS ELOVL6 ELOVL7 ERI1 ESCO2 EZH2 FAM3C FBL FHL3 FUT4 GAR1 GGH GLA GMNN GNPNAT1 GSTCD HMMR IER5L JAGN1 KBTBD8 KGD4 KIF11 KIF15 KIF9 KIFC3 KPNA2 LIMS2 LMNB1 LRR1 MAD2L1 MAPK12 MCAT MCCC2 MCM5 MCM6 MND1 MRPS23 MRPS35 MTCH2 MYO9A NAB2 NDC1 NPM1 NUBP1 NUDCD2 NUP37 OXSM PALM PARPBP PBK PBXIP1 PCGF2 PDE12 PIK3CA PLCB4 PLK1 PLK3 POP1 PRELP PRIM1 PRKAR2A PRLR PSMA5 PSMB10 PSMB8 PSMD6 PSME1 PTPMT1 RACGAP1 RNH1 RRM2 RTN4IP1 SAMM50 SENP7 SHQ1 SIN3B SNED1 SNRNP25 SOCS5 SPHK1 STIL STXBP6 SUV39H2 TFB1M THUMPD3 TIMM50 TSC22D2 TUBA1C UTP15 ZBTB4 ZNF117 ZNF248 ZNHIT3

Column: 12935_2023_2892_MOESM1_ESM.xlsx-Sheet11-Unnamed_4
Genes (11): PTGER4 RORA SLC16A10 SLC2A3 SLC38A1 SLC38A2 SLC3A2 SLC43A2 SLC7A5 SLC7A7 TFRC
